Paper: PMC4746019
Gene lists read by software from the paper's tables and supplementary files (Rummagene). Names were converted to human gene symbols, whatever the organism studied; row order is not kept.

Column: v1.xml-Table_1-Unnamed_0
Genes (5): ANPEP, CD33, CD34, KIT, PTPRC

Column: v1.xml-Table_3-Unnamed_0
Genes (10): BTLA, CD160, CTLA4, IL17A, LAG3, LAIR1, PTPA, TIGIT, TNFRSF14, TNFSF14

Column: v1.xml-Table_4-Gene
Genes (8): CD274, IDO2, JAK1, JAK2, JAK3, ROS1, S100A8, S100A9
